Gene lists read by software from the paper's tables and supplementary files (Rummagene). Names were converted to human gene symbols, whatever the organism studied; row order is not kept.

Genes (161): SLC25A19, PASK, SH3BP1, HK3, TOMM70, MCM5, DSCAML1, AASDH, ZC3HAV1L, DPY19L4, EPM2A, CYTH1, ZNF98, HBP1, LAG3, HMCES, JMJD6, ARMC7, OTUD6B, SF3A1, TMPO, RUFY3, PSMD5, DNMT1, PRAG1, SLC17A5, UNC93A, SOCS1, HAUS7, BFSP1, SIK1, GPATCH2, UBALD2, GARNL3, MICB, PPP5C, CYP2S1, CDT1, VPS36, NUP62, ZFP2, HNRNPL, ARHGAP12, BHLHE40, TEKT3, PCDHB5, MAGED2, CAB39L, MRPL38, MFHAS1, OAS3, CCL8, PPP1CA, SH3BP5, SUPT5H, TMEM87A, CLHC1, CCDC97, KLHL31, SLC13A3, EFTUD2, NUP93, RNF180, FTSJ3, ATP6V1G1, EGFL6, MAP3K14, LGALS3BP, U2AF2, NUP210, TM4SF20, GTF2IRD2, NFKBIB, KIF27, GJB6, IFNL1, UBE2Q2, GCKR, TMEM17, ZNF69, LNP1, UGT2B11, TUBG1, KLHL24, KPNA2, PAF1, F7, CDC42EP4, ADCY3, ERV3-1, CDC6, PDP1, ANKRD33B, WWP1, SLC2A3, POLD1, LCN12, CFAP58, GTF2IRD2B, SHKBP1, CCL2, LYPLAL1, SPIN1, MCM2, PTPRS, MINAR1, XRCC1, BOLA2-SMG1P6, RELT, EXD3, ERMARD, LENG1, KCTD3, ZFAND1, ODR4, CXCL14, NRM, CCDC7, TTC3, SMARCAD1, RLN2, UFL1, FDXR, EPPK1, CLPTM1, ANXA9, RNF170, HGD, PINX1, B4GALT4, LIG1, SH3YL1, ZNF117, CASP5, IQCK, LHX9, TSEN54, CPNE3, MTHFD1, CCL7, HSPA1B, ZNF43, SAXO4, TMED3, SSTR2, SHB, HNRNPUL1, IFT140, MARCO, DCST1, MAP4K3, RAB11FIP2, PIK3CD, ZNF33B, IKBKG, DECR1, SIRT2, PRSS27, PCDHB16, SLC2A1, ATP5MGL
Column: cd-22-0200_table_s5_suppst5.xlsx-Table_5A-labels
Caption: Click here for additional data file

Genes (120): GOLGA2, UBXN6, NEURL4, AP1M2, NR2C1, GINS3, ENDOG, SPOCK2, ARG2, GMNN, ZWINT, MCM8, KLC4, MTSS2, CRAT, NT5C3A, H1-10, CDCA3, NDRG2, FRMD8, H2AC21, POLR2F, ITFG2, PLIN3, DECR1, HAUS1, PARP8, RPL6, VDAC2, CCNY, WARS2, LMOD3, TSPO, H2AX, PPP5C, FKBP5, NKAP, RAD51AP1, CGAS, HMGCLL1, PCDHGC3, RIN2, PLEKHA4, GINS4, DAAM2, GINS2, ACTN3, NIBAN2, CYB5R3, HMGB2, POLD3, IQSEC3, EXOSC4, CARD19, NUPR1, VWA2, BCKDHB, GSN, CDC42EP4, SAP30BP, ECHS1, CCL5, CLSPN, RPIA, SRGN, C5orf22, ZC3HAV1L, DIPK2A, WWC3, CA13, MARK1, GADL1, TMPO, NEFM, ZNF512B, SPATA2, ALDH6A1, SEC16A, ARSG, HERC4, EIF1AD, MBD4, NR0B1, RTP4, MACROD1, HUS1, CXCL14, CPNE3, GCA, CMYA5, PLCB3, ZBTB47, MMP8, ETFDH, ZNF839, AHNAK2, FAM114A1, MCU, PDZRN3, KMT2B, CLNS1A, RNPEP, ASF1B, WDFY3, HDHD3, PDP1, KANSL2, RNF168, CLIC4, WDHD1, ACOX3, S100A12, NRK, PIK3R2, NUSAP1, RMDN1, MPRIP, DLGAP5, CYB5R1, RUFY2
Column: cd-22-0200_table_s5_suppst5.xlsx-Table_5B-labels
Caption: Click here for additional data file

Genes (8): DLGAP5, ABL1, GLYATL1B, DMD, MYO9A, H1-10, XIRP1, USP54
Column: cd-22-0200_table_s5_suppst5.xlsx-Table_5C-labels
Caption: Click here for additional data file

Paper: PMC9627136
